Paper: PMC8817018
Source: Rummagene, which extracts columns of genes from supplementary tables. Genes are given as human symbols even where the study used another organism, and not in the table's order.

Column: 41598_2022_Article_5987.nxml--Description
Caption: between the expression of immune checkpoint genes (including 11 immunostimulators and 7 immunoinhibitors) and PDLIM**2**  Correlation analysis between PDLIM2 and immune checkpoint genes in BLCA and KIRP of TCGA dataset by R (3.6.3 version; The R Project for Statistical Computing, Vienna, Austria)CorImmunostimulatorsICOSLGTNFRSF14TNFRSF18TNFRSF25TNFRSF4TNFRSF8TNFRSF9TNFSF14TNFSF15TNFSF4ImmunoinhibitorsCD160HAVCR2LGALS9PDCD1LG2TIGITVTCN1
Genes (41): STAT4 CCR8 IL21 STAT5A STAT5B GZMB STAT1 CSF1R HLA-DPA1 HLA-DQB1 KIR3DL1 HAVCR2 KIR2DL3 VSIG4 IRF5 CD2 IL13 KIR2DL4 NRP1 ITGAX KIR3DL2 PDCD1 CD68 CD1C TNF ITGAM CTLA4 KIR2DS4 IL10 STIM1 LAG3 CD3E STAT6 IL17A MS4A4A HLA-DRA CD79A CD8B IFNG KIR3DL3 PTGS2

Column: 41598_2022_Article_5987.nxml--Type
Genes (16): HAVCR2 TNFRSF4 TNFSF14 TNFRSF8 ICOSLG TNFRSF18 TNFRSF14 PDCD1LG2 CD160 TNFRSF25 TNFSF4 LGALS9 TNFRSF9 TIGIT VTCN1 TNFSF15
